Gene lists read by software from the paper's tables and supplementary files (Rummagene). Names were converted to human gene symbols, whatever the organism studied; row order is not kept.

Genes (2034): STUB1, ANGPTL3, HK1, CRIPT, KISS1R, MSH2, CA12, ADA, MADD, MMAA, COL13A1, VPS33B, PIGW, RNASEH2C, SLC2A9, CLN3, GALC, SLC11A2, OTOG, SFXN4, BBS7, IFT52, HEPACAM, ARHGEF18, IL36RN, COQ9, DOCK6, PPP1R21, LMBRD1, POR, TRMT10C, TRNT1, CHAT, SLC24A1, FARSB, TSFM, LAMA3, MYSM1, NDUFS4, AGPAT2, HSF2BP, DNAH9, FTCD, GFER, SDCCAG8, WDR19, FLVCR2, CSTB, EMC1, C3, HOXA2, VPS41, RLBP1, HACE1, RDH12, MBOAT7, GJB3, NDUFV1, HERC1, ALB, PDSS2, PATL2, TRAPPC2L, DNAJC19, RAD50, TELO2, DIS3L2, PMS2, LEPR, SERPINB7, XRCC4, GFI1B, VDR, CCNO, DHDDS, LONP1, ACE, CEP152, TXNL4A, PIGB, DNAAF4, CNGA3, GYS2, FASTKD2, TAP1, ACY1, TMPRSS3, INS, ANO5, SLC46A1, KRT5, ITGB6, TYRP1, ARFGEF2, AFG3L2, AUH, PKLR, LTBP3, SLC25A13, NDUFS8, WDR4, TBX6, FECH, PROS1, QRICH2, SMOC2, DNAH2, MRPS22, FOXRED1, MPC1, ASS1, PDZD7, PRSS56, DYNC1I2, PDE10A, SLC34A2, FCGR3A, ABCA2, BBS10, TRAPPC6B, GOSR2, ALG9, MYL3, COX20, PLG, TRAPPC11, COQ6, COA6, NALCN, POLR3A, TMX2, SDHD, UGT1A1, SBDS, GPT2, PRKN, THRB, SH3TC2, HSD3B7, PCK2, TANGO2, DSP, SLITRK6, ECM1, FAT4, PIEZO2, CLP1, BBS1, KIFBP, MMP20, DLL3, NT5C3A, PGAP3, OBSL1, COLGALT1, G6PC3, GATM, FCN3, ZNF335, NDST1, PHYH, HTRA1, CDK10, MYO18B, PSMB10, NUP93, SRD5A3, PKD1L1, CTC1, TH, PLCB1, PDE2A, RNF168, PCCB, PKP1, BFSP1, KIRREL1, LAMA1, LARS2, TACR3, CACNA2D4, COL18A1, CLCF1, PYCR2, LRP5, CHRNA1, PTPN14, RSPH3, MCM3AP, NT5C2, PPIP5K2, PAH, SLC12A3, TREM2, GFPT1, SLC5A5, PTPN23, CPT1A, COX4I2, PERP, VPS37A, NMNAT1, CCDC40, SEC23A, SERAC1, MEGF8, ALDH4A1, DDC, FGG, PC, KIF1C, CP, NDUFC2, ERAL1, VIPAS39, NDUFB8, SLC25A26, HPS5, KRT10, AGT, ETFDH, WNT2B, EVC2, TOE1, FKBP10, CD55, CEP55, SLC19A2, NPHP3, TBX15, YIF1B, HSD17B4, ABHD12, TUFM, DNAAF5, GJB6, PIGN, ATP6V0A4, DAAM2, ADAMTS13, DCDC2, PLEKHG2, DNAI2, DBT, CHRNA3, NCF2, DRAM2, AHI1, NEK1, NIPAL4, RFX5, DYM, GALT, LARP7, TMTC3, COL6A1, TECTA, CYP11B2, TTI2, HMGCS2, TP73, TRMT1, ERCC2, SLC5A1, WEE2, TGM1, PTH1R, WDR81, HMGCL, DCC, ATAD3A, GNMT, TTC29, TTC19, PTF1A, EDARADD, FGFR3, NDUFS6, POP1, PRPH2, ITGA8, SLC7A6OS, SLC52A2, AMT, SQSTM1, L2HGDH, NDUFA9, B9D2, ASPA, LRPAP1, EMP2, CPN1, COL17A1, DTNBP1, TBCE, TGDS, FANCE, CARD11, UNC13D, GP1BA, USB1, PIGU, WNT7A, ATP13A2, CD36, STAG3, HIKESHI, CNGB1, SPARC, CNGB3, VWA1, FLI1, CR2, KIAA0825, TAF2, SAR1B, TNNT1, TRAIP, MTO1, DNAL1, ABCB4, CCDC39, SLC30A10, MED17, ADK, HMX1, SP110, ATP6V0A2, RPGRIP1, ZBTB11, MTHFR, EXOC6B, PLCD1, HPSE2, OPLAH, MPO, PRDM12, RARS2, FSHB, PIEZO1, PIGT, MFN2, AP3B1, ESR1, ALOX12B, ORC1, PMM2, DSC2, TARS1, DDB2, TACO1, PNPLA6, PGAP1, SLC44A1, SFTPB, ANK3, ALPK3, HPS1, ACADS, IPO8, RIPK4, DNAJC6, LRMDA, NEUROG3, TASP1, IGF1R, PYGM, OTOA, NTHL1, CARS2, DCAF17, CYC1, DCLRE1C, SLC18A3, VARS1, VPS53, WDR72, CYP21A2, BMPER, LFNG, POMT2, FREM2, GTPBP3, KIF14, B3GLCT, GMPPB, TKT, DHODH, TUBB8, SLC5A7, NDUFAF3, CAPN3, FUT8, SC5D, ITGA2B, GPD1, GLI1, CACNA1B, ADARB1, TCTN2, SPINT2, INVS, TBX19, GFM2, NARS2, NCF4, FOXN1, CPLANE1, PIGO, RARS1, MMP2, SEC23B, STRC, PEX11B, IFT43, GNPTAB, SERPINC1, ORC6, TG, C2, CYP4F22, AQP2, VAMP1, IL2RB, SLC24A4, PDHB, GRM1, NR2E3, IGFALS, PGAP2, CYP7B1, MSH6, FZD6, RRM2B, FANCC, SERPINA1, AKR1C2, LGI4, SEPSECS, KY, SPEG, MPV17, ERCC4, EXT2, HARS1, PROM1, LIPN, CYP24A1, ACADVL, IQCE, MED23, HAX1, MYO7A, DSTYK, DDR2, PHGDH, ALDOA, TMCO1, MTRR, ANTXR2, AFP, ABCA1, LPIN1, TRDN, ALOXE3, ABCB11, CTNS, CD27, CHRND, HEXB, CDT1, FOXE1, SLC6A17, MYO5B, SRD5A2, PMP22, C5, HYLS1, RELN, SYT2, NUP133, ARSB, PRF1, ANAPC1, MPZL2, ATG7, COL7A1, PDE6B, CFI, COL4A3, FA2H, ALG6, SLC7A9, BUB1B, TBC1D23, FARS2, POMGNT2, PRKDC, CWF19L1, NBEAL2, GNE, SLC24A5, DBH, GLS, CA8, VPS33A, TCAP, NNT, TRH, STAMBP, SLC25A4, CRTAP, LPAR6, KLHL3, DOLK, CUBN, B9D1, KARS1, MYH2, DMXL2, RBCK1, APTX, ADD3, TRIP13, MSMO1, NSUN2, PMPCB, PEX12, UQCRFS1, DEAF1, SLC35C1, C2orf69, RAB27A, SLC39A13, MYORG, ISCA1, CLDN1, RUBCN, MED25, XPC, AMN, ROR2, DRC4, PPIB, MPL, ATOH7, DONSON, MMADHC, OSGEP, GCGR, ADAMTS18, CNNM4, TAF6, B4GALNT1, BSND, ERCC1, COL11A2, OTOGL, FRRS1L, RP1, RAG2, HPD, NFU1, CDH3, ASAH1, ATP6V1A, CCDC47, EML1, PEX6, UQCRB, DOCK3, ASPM, DENND5A, DZIP1, TBCD, IFT122, MYLK, PPIL1, MYO9A, RNASET2, FGF23, GCM2, BCKDHB, CAPN1, MECR, LIPH, SACS, KIAA0753, MMP13, MCEE, TMC6, OCLN, MOCS1, ZNF341, ANKLE2, TSPEAR, SPRTN, FBXL4, MYO6, SLC6A9, IFT80, LACC1, UGP2, MYOD1, CEP83, MIPEP, DOK7, PSAP, IFT27, MKS1, GAMT, NPR2, GUCY2C, TCTN3, APOB, CARS1, TUBGCP6, BBS2, PXDN, ADAMTSL2, CASR, GPX1, INPPL1, ARL3, MITF, ITGA6, GNB3, COASY, KLC2, CABP4, MESP2, SUCLG1, OPA3, MARVELD2, CRADD, RTTN, AGRN, GIMAP5, LAMB3, FDXR, COLEC10, PROC, KIAA0586, DLD, PEX13, NCKAP1L, DNMT3B, OCA2, IL12RB1, EXTL3, EIF2B1, ISCA2, NAGLU, NHLRC2, TAF13, POC1A, COG4, WWOX, PCYT2, FBXO7, IL2RA, CPT2, RFT1, TRAPPC9, NDUFS2, SLC26A2, LIPT2, COPB1, USH1G, B3GAT3, GAD1, ADGRV1, LHX3, CTSC, GOT2, FGB, NDUFA10, SLC25A15, STN1, BLTP1, SH3PXD2B, CSGALNACT1, HEXA, MYO5A, NGLY1, F5, NDUFAF5, SUMF1, ESPN, HS2ST1, LEP, THG1L, SLC45A2, METTL23, COX4I1, TGM5, NDRG1, COL6A3, F12, MPLKIP, DUOXA2, HPS6, HPS3, EPB41, MUSK, GRHPR, SAMD9, ITGA3, VWF, NDUFA8, PPCS, TFRC, AEBP1, FMN2, SCN4A, BPGM, GBA2, PARS2, LMOD3, MYBPC3, UVSSA, GZF1, SLC5A2, VPS45, ADA2, BRF1, BSCL2, ADAM9, MGME1, GM2A, COL6A2, ACP5, TSHR, SLC25A42, BIN1, HHAT, IDH3B, GNS, LCT, PDP1, IL6ST, PRX, ALPL, HPDL, CDAN1, KERA, MASP1, FMO3, TOP3A, MTTP, MYPN, EFEMP2, PIK3R5, TRIM37, CKAP2L, CLDN16, EXOSC2, LTBP2, OXR1, GSC, CYP26C1, DHCR7, CLN5, CEP135, CLDN10, RPIA, LAMB2, KIAA1549, PITX3, SLC6A5, TMPRSS15, INPP5E, TTC12, ADAMTSL4, AIRE, UMPS, CASQ2, SLC2A2, BTD, C2CD3, ALG1, PUS1, EXOSC3, FTO, GDAP1, GLB1, WDR35, CHST6, DDX11, TNIK, TPRKB, ADAT3, ALX4, FCSK, DPH1, MPI, LINS1, RTN4IP1, MARS2, SLC19A3, IFNGR2, SCUBE3, CPS1, BRCA1, TPK1, ATP7B, ACTL6B, PDX1, HOGA1, PGM3, HSD3B2, CTSD, TMEM67, ADCY6, TAC3, KCNV2, INTS1, ARSA, DHFR, DSG4, ACTA1, KRT25, PIK3CD, COX15, MYO3A, PADI3, GPHN, DNAI1, EIF2B3, FDFT1, ASNS, IGFBP7, PYROXD1, MTMR2, GNPAT, MCOLN1, ABCC2, SLC26A4, CHKB, RYR1, SLC10A7, IL11RA, SERPINB8, NPHS1, PTPRQ, CCT5, GP9, CA5A, FOXE3, ZNF408, POLR3B, UCHL1, CYP1B1, MTHFS, ABCA12, PEX26, MLYCD, MERTK, UGDH, STX3, LCAT, RCBTB1, CHST14, NGF, TEC, CRYBB3, CRBN, ACAD8, PDXK, UNC45B, SPINK5, AIMP1, HLCS, PCSK1, HSPA9, FGA, UBA5, SPEF2, AMHR2, ATP6V1B1, GAA, NDUFAF4, SMPD4, CLEC7A, SMPD1, CDH11, ITK, COG7, SCNN1B, RSPO1, AK1, NCAPD3, RAB28, ALG8, KRT83, PEX10, FBP1, VARS2, XPNPEP3, STAT5B, SLC1A1, ALG12, HR, EIF3F, SVIL, PYGL, TYK2, KCNA4, GSS, IARS1, MMUT, TAT, CFAP298, POMGNT1, ALDH5A1, CFAP410, EDNRB, DLAT, MCM4, FREM1, ACOX1, DES, BBS4, PPT1, LDHA, CTSA, SLC16A1, LCA5, CRYBB1, ALMS1, CSF3R, RORC, PIK3C2A, LRSAM1, ELAC2, TBX21, TRIT1, TRPM6, SLC39A4, WNT1, ZNHIT3, TALDO1, PANK2, FLG, CAPN15, CIB1, GBE1, CIB2, UNC80, EGF, CORO1A, YIPF5, IHH, WNT10A, PLOD3, UBE3B, PJVK, MYL2, COG5, SLC12A5, BCS1L, DOCK2, ADSL, TMEM237, CYP17A1, MSTN, ARL6, CYP4V2, MYH7, IFT54, MTX2, EIF2AK4, GP6, SLC4A4, ALX1, NEB, CEP41, GPC6, TMEM70, PCBD1, SIX6, PLCE1, SLC6A6, IVD, KPTN, TMEM165, TRIM32, YARS1, POMT1, TMC1, SNX10, TCN2, MRPL3, HYCC1, SARS2, GALNT3, HNMT, PLPBP, OPA1, HARS2, MLH1, PIP5K1C, FSIP2, STAR, TNXB, RXYLT1, LTBP1, CCDC174, VPS51, OTUD6B, HFM1, CCN6, TRMU, PLA2G7, SKIC2, TONSL, SLC25A1, LMNA, STAC3, DIAPH1, GUSB, AASS, NRXN1, PTRH2, ABHD5, QDPR, RALGAPA1, DCHS1, KCNE1, SDHA, FANCF, CACNA1D, DHCR24, SLCO2A1, AMH, IGF1, ITPA, MPZ, ALDH1A3, SLC13A5, MEGF10, HBB, PLOD2, RSPO2, SMO, LIPE, ENPP1, GPNMB, RIN2, PFKM, SUCLA2, TRIOBP, HOXC13, SI, DNAAF3, GHR, PEX7, EIF2B5, CLPP, VAC14, UNG, TMPRSS6, STAT2, TBX4, SECISBP2, CSF2RB, TMEM138, ALKBH8, MTR, LAMA2, NOS1AP, FOXI1, GLIS3, MAPKBP1, IKBKB, CD3G, ERCC5, SLC12A2, PSPH, MESD, RP1L1, KRT85, ELP1, CDH23, TPI1, TYROBP, ABCA3, ABCC6, CNNM2, CLCN2, DSG1, AARS2, FIG4, QRSL1, PLD1, TTN, LIPC, ARG1, ALG11, ATR, MALT1, MYBPC1, PEX5, COQ2, ORC4, NDUFAF1, MEFV, NXN, DPY19L2, TWNK, NARS1, VLDLR, RBM8A, NBAS, CLCNKB, EVC, JAGN1, DNAH8, SLC34A3, BCKDHA, PRG4, PIGM, C1QBP, TSPYL1, ENTPD1, NUP85, KATNB1, SELENBP1, RPL3L, B4GALT7, FH, RAD51C, CLCN1, TMEM260, PITRM1, CYP27B1, GMPPA, MLC1, SLC25A46, PLEKHG5, AP4E1, MMP21, ZNF142, KLHL7, PIGQ, COLQ, TPP1, JAM3, FUCA1, ST14, NAGA, PARN, ALX3, IRAK4, GYG1, COLEC11, LMF1, AHCY, PCYT1A, LAMC2, NDUFS1, NPHP4, SGCD, CEP78, KCNJ1, PDHX, TRMT10A, TRAPPC12, CPA6, C1QA, ALS2, ERBB3, FKRP, WNK1, LRPPRC, RELT, GLDC, NANS, SYNJ1, AP5Z1, WDR1, JUP, INPP5K, SLC4A11, DDX59, PEPD, ANTXR1, KCNMA1, DRC1, PRDM5, SUN5, TNFRSF11A, AGBL5, CLN8, DST, PINK1, MFF, GNRHR, GTPBP2, NEMF, GINS1, CFD, FLNB, SURF1, ECHS1, LBR, C8B, RDH5, SLC1A4, PRKRA, HIBCH, IL7R, D2HGDH, ERLIN2, PRUNE1, TENM3, PEX1, AP1S1, GALE, SMN1, AP4B1, HTT, IMPA1, EXOSC8, MYH3, NBN, TMEM222, ATP6V1E1, VPS13A, COX6A1, P3H1, ZBTB24, WFS1, NTRK1, SLC2A10, IMPG1, MFSD8, FGF3, LRP4, SYNE4, RAG1, PUS3, MAG, FANCD2, TTC21A, SPTA1, MME, NFS1, GCK, TNFRSF11B, HOXB1, SCNN1A, ABCG5, ZMYND10, CUL7, ANKS6, COQ4, RAX, CTDP1, KCNJ10, FKTN, HSD11B2, TMC8, PYCR1, CTPS1, SLC6A20, LIM2, PLOD1, SGCA, DNAH5, LHCGR, SLC3A1, IDH3A, NCF1, MPDZ, RDX, ZNF469, SLC26A3, SDHB, PNPLA1, UPB1, IYD, PAM16, RTEL1, CEACAM16, GNAT1, CD3D, FAH, SPR, ALDH18A1, TFR2, KCNQ1, GJB2, ERCC8, LRRC32, ATM, MICU1, SMARCAL1, UROS, CABP2, DNAH11, PAX3, AP3B2, PHKG2, NDE1, GRID2, MGP, SLC25A19, TSHB, MCPH1, TMIE, ERCC6, ASL, LRIG2, SLC2A1, FANCA, MYL1, PPA2, TTC21B, DYNC2LI1, IDUA, SOHLH1, ATAD1, MTRFR, SLX4, PLAA, DNAAF19, CERS3, F2, SERPINH1, ILDR1, CEP104, F10, SGSH, UBR7, ZC3H14, ALG2, PREPL, ACAD9, CISD2, SLC34A1, DPAGT1, IFT81, CSTA, CCBE1, MMAB, SFRP4, BTG4, CYB5R3, MSTO1, CWC27, CYP11B1, KDM5B, TTC7A, UFC1, SAG, AGA, NUP107, ALDH7A1, BOLA3, MANBA, B3GALNT2, PGAM2, GSX2, DHH, BCHE, HES7, IL17RD, SMARCD2, DNAJB13, CEP164, M1AP, KIF1A, IBA57, POU1F1, GDF6, MSRB3, TMEM231, HPS4, FANCM, RASGRP1, PCDH12, COL1A2, ABCG8, SLC37A4, CEP112, RIPK1, CC2D1A, TNFSF11, PEX19, ZP1, ST3GAL3, TPO, TMEM107, HPCA, MMACHC, CHST3, KYNU, SNAP29, LINGO1, RECQL4, CEP120, B4GALT1, HADHA, ATP2A1, SCN1B, MSH3, SLC25A38, RSPH1, FBXL3, CTSK, HERC2, UNC45A, IL10RA, VPS13B, CFAP43, ELP2, LHB, GJC2, ITGB2, ISCU, IGHMBP2, HGF, NME8, VPS13C, SYNE1, DHX38, KIF7, CSF1R, NUP62, XPA, NPC1, NT5E, AMPD2, OTOF, TTLL5, SOST, TSEN54, VMA22, RNASEH1, NAXD, GCNT2, PRICKLE1, SOX18, LRTOMT, KCNJ16, SCO1, AMACR, HSPG2, COX16, PNPO, RHO, RPGRIP1L, DNMBP, LYST, WARS2, AGPS, ACADSB, NTNG2, COL4A4, ALG3, GLE1, C4A, SKIC3, PPP2R3C, ALG14, SZT2, TNFRSF13B, RAB3GAP1, HESX1, AARS1, ADSS1, ARV1, SLC12A6, CLDN19, STT3A, PIGF, SLC52A3, MKKS, SLC17A5, CHRNG, SLC4A1, FLVCR1, DSG3, DNAJC12, ALDH3A2, ADAMTS2, TRIP4, TPP2, ABAT, BMPR1B, ACP4, IREB2, DNAJB2, KRT14, GRM6, PIGG, HGSNAT, GGCX, PRKCD, RAB3GAP2, PSMB8, UBE2T, DCPS, LTBP4, PNKP, ACO2, NHLRC1, FLAD1, IFT140, CLN6, CEP290, NDUFB3, LIPT1, SLC10A1, FBLN5, IL21R, FERMT1, CYP2U1, F7, STRA6, CYP27A1, TBC1D24, GRIP1, CFTR, GAN, HAVCR2, FYCO1, SMOC1, MFSD2A, SLC22A12, LSS, CHRNE, FERRY3, GALNT2, DYNC2H1, KRT1, GRHL2, GDF5, POMC, F13A1, CHRM3, SP7, PAPSS2, TREX1, LOXHD1, PNPT1, MC4R, NDUFAF6, AAAS, MC2R, KRT8, EDAR, PNPLA2, RFXANK, ABCA4, SIL1, CDK5RAP2, DNASE1L3, ITGA7, PADI6, POPDC1, FGD4, SLC25A22, NAXE, TRAPPC4, KCNJ13, LPL, ALAD, MGAT2, CD79A, TMEM216, CDIN1, GCH1, SLC25A12, ERCC6L2, MFRP, ETHE1, AK2, HAAO, SDHAF1, MVK, CTH, ORAI1, CHSY1, POMP, CNTNAP1, AIMP2, BAAT, MAGI2, PMPCA, NEK9, SMG8, PLA2G6, GUCY2D, NPHP1, GRXCR1, ADGRG1, STAT1, GYS1, XDH, UROD, ANO10, AIPL1, JAM2, AP4M1, FADD, RAB23, CDCA7, DNAAF1, ARMC9, MTFMT, DARS2, GPAA1, LIPA, ETFA, LZTR1, EPS8L2, GALNS, GSR, TF, SGCG, APRT, TAP2, FGF5, CRB2, PUS7, MAN2B1, PTPRO, DMGDH, CC2D2A, DAG1, IFNGR1, SCN9A, CYB561, HJV, ACADM, DNAJC21, TP53RK, SNAI2, CNTNAP2, SAMHD1, TPRN, ASPH, ITGB4, AGL, CYP2R1, CBLIF, TECRL, APOC2, DPYS, COL11A1, MAT1A, AGTR1, MYO15A, CLPB, TTPA, DHX37, HAMP, DSC3, NR1H4, CSPP1, POLG, CREB3L1, PTS, ESCO2, CD3E, NDUFAF2, FKBP14, CNPY3, LNPK, TSEN2, TAPT1, CD8A, DOCK7, GIPC3, AVIL, THOC6, SULT2B1, SORD, LAMC3, GEMIN5, CACNA2D2, GLUL, SETX, SPTBN2, MDH2, GPSM2, SLC25A3, BMP1, GLRA1, KATNIP, TRPV6, TK2, MCCC2, TEX14, QARS1, INSR, IMPG2, ALDOB, GFM1, MLPH, GATA5, CLCN7, COL25A1, NEK8, TCIRG1, COL27A1, KDELR2, ARHGDIA, SLC35D1, PCNT, USH2A, NECAP1, MYH11, SCN5A, FANCI, GDAP2, GRIK2, HFE, ERCC3, AFG2A, SLC7A7, PGM1, POC1B, PLCZ1, TNFRSF10B, EMC10, DNM2, PCCA, SCNN1G, ADAMTS3, NFASC, CATSPER1, IQCB1, PPARG, STIM1, EPM2A, DHPS, PEX16, SLC25A20, PCDH15, NEU1, LDLRAP1, POLE, B3GALT6, C1QC, LAMB1, ACAT1, NKX6-2, DNM1L, HGD, PSAT1, GRM7, SLC6A19, MATN3, TWIST2, HPGD, PLCB3, FAM20A, GPI, CRB1, LTC4S, TUBGCP4, MOGS, ANO6, GRN, PISD, TIMMDC1, ADAMTS17, SLC22A5, SEMA4A, FOLR1, SLC5A6, SOD1, CLMP, TUBGCP2, DUOX2, SLC38A8, CA2, EIF2B4, NDUFV2, MAPT, FAR1, SLC33A1, ZNF423, AKR1D1, COG1, CPOX, PRLR, TTC5, C1QB, PRSS12, WBP2, GCLC, ARL13B, TRAK1, AURKC, DHTKD1, PRMT7, GBA1, KRT18, SELENON, ACBD5, ANK1, GALK1, BBS5, PIGV, LIAS, EARS2, SCARB2, CYBA, KLKB1, FCHO1, TRIM2, GJA1, ATCAY, MASP2, SPG11, AP4S1, OGDH, NAGS, RFC1, VRK1, SPTBN4, SERPINF1, IRF8, GPR68, NDUFS3, GDF1, SGPL1, RNASEH2A, CPLX1, HSPD1, ROM1, CEP57, RMND1, RNF216, WIPF1, BHLHA9, MOCS2, FXN, ALDH6A1, SLC27A4, CPAP, PNP, ABCC8, NKX3-2, ATP8B1, LDHD, ESRRB, NDUFS7, OAT, NPC2, CANT1, TJP2, NUBPL, PAX1, GPR179, FTL, FOXL2, ROGDI, ACAN, POLH, EIF2AK3, TIMM50, GHRHR, TIA1, MNS1, SLC35A1, EIF2B2, EPG5, SLC39A14, PEX3, ENAM, HADHB, DNAAF2, NDUFAF8, PAX7, LDLR, PDE6D, DYSF, P2RY12, CFH, DPYD, RIC1, CIT, SLC6A3, SUOX, ARPC1B, DDHD1, C8A, COL3A1, F13B, C19orf12, ARMC2, UBR1, WDPCP, PIGP, ATF6, HINT1, TTC8, CRPPA, EOGT, STRADA, ATP5F1D, CYB5A, SPAG1, CTSF, TYR, TMEM126B, SLC39A8, CEP250, JAK3, SLURP1, REN, WDR62, YARS2, ECEL1, NEK10, ACOX2, TULP1, P4HTM, KREMEN1, NR0B2, LRBA, BRCA2, PROP1, SLC29A3, HTRA2, APOE, EXOC2, DDHD2, MCCC1, CTNNA2, RAB33B, HELLS, ITPR1, KDSR, CPE, PDE6C, MARS1, GCDH, MRPS2, TBCK, IRF9, P3H2, ITCH, SHMT2, CRYAB, GLDN, MEOX1, TRIP11, DARS1, NADSYN1, RNASEH2B, GLYCTK, PDSS1, IRX5, PIGL, MYO1E, ASCC1, CAD, GHSR, MRAP, XYLT1, MPDU1, PIGS, LIFR, TDP2, SUFU, SCO2, IL17RA, GH1, GLRB, MYF5, CLDN14, WNT10B, IL12B, RSPO4, CRLF1, BRAT1, CHMP1A, WHRN, FRAS1, CDC14A, KLK4, ZMPSTE24, ETFB, PEX14, SLC12A1, IFT172, CTU2, XYLT2, DNAH1, MCM10, USH1C, SCYL2, TUSC3, CBS, MAN1B1, H6PD, MEI1, ARL2BP, RAPSN, LMAN1, C12orf57, ADAR, DPM1, SDR9C7, CD81, MOCOS, PHKB, BBS12, KCNJ11, OXCT1, LIG4, HSD17B3, MRPS34, EXOSC9, METTL5, WDR45B, VHL, GLRX5, LAT, DOCK8, MED27, SLC9A3, AGXT, ZAP70, ROBO3, LRAT, SGCB, TECPR2
Column: 41525_2023_383_MOESM2_ESM.xlsx-Supp_Table8_gnomAD_AFR_GCR-SYMBOL
Caption: Supplementary Tables 1-11

Genes (20): GALC, SERPINB7, ATP7B, HBB, CEP290, SLC22A5, G6PD, EDNRB, ABCG5, TPO, PMM2, SLC26A4, GNPTAB, GCDH, SLC25A13, CYP7B1, PAH, TSHR, GJB2, USH2A
Column: 41525_2023_383_MOESM2_ESM.xlsx-Supp_Table9_Panel_Comparison-Unnamed_6
Caption: Supplementary Tables 1-11

Paper: PMC10661700 (part 6 of 6)
